Gene lists read by software from the paper's tables and supplementary files (Rummagene). Names were converted to human gene symbols, whatever the organism studied; row order is not kept.

Genes (1710): A1CF A4GALT A4GNT AARS1 AASDHPPT ABCC3 ABCD3 ABCD4 ABCG5 ABCG8 ABHD14B ABHD16A ABHD17C ABHD3 ABI2 ABL2 ACACB ACADS ACBD5 ACBD7 ACHE ACKR3 ACKR4 ACMSD ACP3 ACSL5 ACTG1 ACTL10 ACY3 ADAM12 ADAM17 ADAM28 ADAMTS1 ADAMTS10 ADAMTS16 ADAMTS3 ADAMTSL1 ADAMTSL5 ADGB ADGRL3 ADH1A ADH1B ADH4 ADH6 ADK ADORA2B ADRA1B ADRA2A ADRB2 ADSL AEBP2 AFF3 AGA AGBL5 AGR2 AGR3 AGTRAP AHCYL2 AJUBA AKAP12 AKR1B10 AKR7A3 AKT3 AKTIP ALDH16A1 ALDH18A1 ALDH1A3 ALDH2 ALDOB ALDOC ALPI ALYREF AMBP AMIGO1 AMMECR1 AMN AMOT AMOTL2 AMPD2 AMZ1 AMZ2 ANAPC11 ANG ANK2 ANKDD1B ANKRD13D ANKRD27 ANKRD34B ANKRD65 ANKRD9 ANKS4B ANKUB1 ANLN ANXA10 ANXA13 AOC1 AOX1 AP1G2 AP1M2 AP4B1 APAF1 APBB2 APOBEC1 APOBEC3H APOE APPL2 ARHGAP6 ARK2C ARL14EPL ARMC1 ARMC7 ARMCX2 ARRB1 ARSB ARSF ARSI ARSJ ARSK ASAP1 ASB12 ASCC1 ASCL5 ASL ASPHD2 ASPNAT ASPRV1 ATAT1 ATMIN ATOH1 ATP10B ATP11A ATP1B1 ATP2A3 ATP6V0A1 ATP7B ATP8B1 ATRAID ATXN10 AUNIP AURKA AXDND1 AXIN2 AXL B3GALNT1 B3GALT5 BAG2 BAG3 BAIAP2L1 BAIAP2L2 BASP1 BATF BCAM BCAS1 BCAS4 BCHE BCL11B BCL9L BCO1 BDKRB1 BDKRB2 BEND6 BEX2 BICD2 BIRC5 BLNK BMF BMP2 BMP5 BMX BNC2 BNIP5 BOD1 BOLA2 BPNT1 BRIP1 BTF3L4 BTG3 BTNL3 BTNL8 BTNL9 BUB1 BZW1 C11orf68 C16orf46 C18orf54 C1GALT1 C1orf116 C1orf141 C1orf198 C1orf21 C1orf210 C22orf23 C2CD4B C2orf69 C2orf72 C4BPB C5orf15 C6orf47 C8orf88 CA14 CA3 CA9 CACFD1 CACNA1C CACNA1E CADPS CALB2 CALU CAMK1D CAMK2A CAMSAP3 CAPN3 CAPN5 CAPN9 CAPNS2 CAPSL CARD11 CARD6 CARMIL3 CASK CASKIN1 CASP10 CASP3 CASP7 CASR CASS4 CATIP CAV1 CAVIN1 CAVIN2 CBARP CBLB CBX1 CBX5 CCDC102A CCDC8 CCL14 CCL15 CCL24 CCL26 CCN1 CCNA2 CCNB1 CCND1 CCR3 CCR6 CCR9 CCRL2 CD200R1 CD300LF CD40 CDC23 CDC25C CDC42EP2 CDC42EP3 CDC42EP4 CDC45 CDC50B CDCA3 CDCA5 CDH16 CDH17 CDH2 CDH26 CDHR2 CDHR5 CDKL3 CDV3 CDX2 CEACAM3 CEACAM6 CEBPA CEBPB CELSR1 CENPH CENPN CEP112 CEP120 CEP170B CEP20 CERCAM CERS3 CES2 CES3 CETN3 CFAP126 CFAP20 CFAP20DC CFAP251 CFAP44 CFAP65 CFAP90 CFHR1 CFL2 CGN CH25H CHAF1B CHCT1 CHEK1 CHML CHRFAM7A CHRNA7 CHST15 CHST3 CHST5 CHSY3 CHTF18 CIDEB CILK1 CILP2 CIP2A CISD3 CKAP2L CKMT1A CKMT1B CKS1B CLASP1 CLCA1 CLCA2 CLCN1 CLDN1 CLDN14 CLDN18 CLDN2 CLDN23 CLDN8 CLDND1 CLEC1A CLEC7A CLGN CLIC1 CLIP4 CLMP CLTC CLYBL CMKLR2 CMPK1 CMTM3 CMTM7 CMYA5 CNGA1 CNGB1 CNN3 CNNM1 CNTNAP3 COL1A2 COL27A1 COL4A6 COL6A1 COL6A2 COL8A2 COLGALT2 COLQ COMMD2 COPS4 COPS7A COPS8 COQ10B COQ8A CORO1A CPA4 CPED1 CPLANE1 CPNE9 CPSF3 CRABP2 CRACD CRACR2B CREB3L1 CRIP2 CRISPLD1 CRLS1 CRYAB CRYL1 CSE1L CSGALNACT2 CSRP2 CST3 CTF1 CTHRC1 CTNNA3 CTSE CTSS CTSV CUEDC1 CWC22 CX3CL1 CYB561 CYB5R3 CYP24A1 CYP2C18 CYP2J2 CYP2S1 CYP3A4 CYP3A5 CYP4F12 CYSTM1 DARS1 DAW1 DBNL DCAKD DCBLD2 DCLK1 DCUN1D3 DDAH1 DDC DDIAS DDIT4 DDIT4L DEGS2 DENND5A DEPDC1 DESI1 DGKI DGKQ DIO2 DIRAS1 DIRAS2 DIRAS3 DKK1 DKK4 DLX1 DLX2 DMBT1 DMC1 DNAH11 DNAH12 DNAH8 DNAI2 DNAJA3 DNAJC5G DNAL4 DNER DNM2 DNMBP DNPH1 DOP1B DPY19L2 DRAP1 DRC1 DRG1 DSC3 DSCC1 DSE DTHD1 DTNA DUOX2 DUOXA2 DUSP14 DUSP8 DYSF EARS2 ECHDC3 EDARADD EDEM3 EDN3 EEF1AKMT3 EFCC1 EFEMP1 EFHD1 EGFR EID3 EIF3C EIF3D EIF4A3 EIF4E3 EIF4EBP2 EIF4H ELF3 ELFN2 ELL2 ELMO3 ELOVL4 EMC1 EME1 EML1 ENAM ENO1 ENOPH1 ENPP5 EPCAM EPGN EPHB3 EPHX1 EPS8L3 EQTN ERBB2 ERCC1 ERCC4 ERCC5 EREG ERGIC2 ERICH5 ERN2 ERO1B ERRFI1 ESAM ESRRA ETF1 ETHE1 ETNK1 ETNK2 ETV7 EVA1B EVC EVX1 EXOC3L4 EXOC6 EYA1 FABP2 FADS1 FAF2 FAIM2 FAM131C FAM171B FAM177B FAM221A FAM229B FAM3D FANCA FAT2 FAT3 FBF1 FBLIM1 FBN1 FBN2 FBN3 FBP1 FBP2 FBRS FBXL22 FBXO17 FBXO27 FBXO34 FBXO36 FBXO45 FER FER1L6 FERMT2 FFAR4 FGD1 FGD4 FGF20 FGF5 FGFBP2 FGFR1 FGFR2 FGFR4 FHDC1 FHIP1B FHOD3 FIGN FJX1 FKBP1B FLRT1 FLRT2 FN3KRP FNBP1 FNDC3B FNDC4 FNIP2 FOS FOSL1 FOXA2 FOXA3 FOXC1 FOXD3 FOXD4 FOXJ1 FOXN2 FOXN4 FOXP4 FOXRED2 FRAT1 FRAT2 FREM2 FSAF1 FST FSTL1 FTO FTSJ3 FUT2 FUT3 FUT4 FUT6 FXR1 FYTTD1 FZD6 FZD7 G0S2 GAB2 GABPB1 GALM GALNT10 GALNT12 GALNT4 GALNT8 GAPDH GAS2 GATA6 GBE1 GCKR GCNT1 GCOM1 GCSH GDE1 GDPD2 GFPT1 GFPT2 GGA2 GGT5 GGT7 GIMAP8 GINS1 GINS2 GINS4 GJB1 GJC1 GKN1 GKN2 GLB1L GLDC GLI3 GLIS2 GLOD5 GLRB GLT8D2 GLYCTK GM2A GMFG GMPS GNA11 GNB4 GNG2 GOT2 GP1BB GP2 GPBAR1 GPD1 GPM6B GPR143 GPR160 GPR17 GPR19 GPR3 GPR37 GPR37L1 GPR65 GPR68 GPR84 GPRIN2 GPSM1 GPT GPX7 GRAMD1B GRAMD2B GREB1 GRID2 GRIN3B GRIPAP1 GRK5 GRPEL1 GRTP1 GSDMA GSKIP GSPT1 GSTM3 GSTM4 GTF3C3 GTSE1 GUCY1A2 GUCY2C GUSB GYG1 H2BC21 H3-3B HABP2 HACD1 HAPLN4 HAPSTR1 HAS2 HASPIN HBEGF HCAR2 HCAR3 HCLS1 HCRT HDGFL3 HDHD3 HECW2 HEPACAM2 HEPH HERC5 HHLA2 HIPK2 HIRIP3 HLA-G HLTF HMGA2 HMGCLL1 HMGCS2 HMGXB4 HMMR HNF1A HNF1B HNF4A HNRNPA3 HOMER3 HOXC5 HPCAL4 HPDL HPGD HPS1 HR HROB HS3ST5 HS6ST2 HSD17B2 HSF2BP HSPA13 HSPA9 HTR2B HTR2C HTR3A HTR7 HYDIN IARS1 ICA1 IDO1 IFT172 IFT88 IGDCC4 IGFBP3 IHH IKBIP IL12B IL1R1 IL23R IL31RA IL38 IL4R IL6 IL7R INAVA INSC INSIG1 INTS2 IP6K3 IQCE IQGAP2 IRF8 IRX3 ISM1 ISY1-RAB43 ITGA11 ITGAV ITLN1 ITPK1 ITPRIPL2 IYD JADE2 JAM3 JHY JTB KALRN KANK3 KARS1 KATNAL1 KCNE1 KCNE3 KCNH4 KCNH8 KCNJ11 KCNJ12 KCNJ3 KCNJ5 KCNJ9 KCNK10 KCNK5 KCNK7 KCNMB4 KCNN1 KCNQ1 KCNQ5 KCTD12 KCTD14 KDM7A KIF13A KIF18A KIF20A KIF21B KIF23 KIF4A KIFC3 KIRREL1 KLC3 KLF14 KLHDC2 KLHDC7B KLHL4 KLHL5 KLK5 KLRC3 KLRC4 KLRD1 KLRK1 KPNA2 KREMEN1 KRT5 KRT81 KRT83 KRTAP5-10 KRTAP5-2 KRTAP5-5 KRTAP5-8 KRTAP5-9 KY LACTB2 LAD1 LAMA4 LAMP5 LAPTM5 LARP6 LAT2 LAYN LCMT1 LCORL LDHD LENG9 LEPR LFNG LGALS1 LGALS2 LGALS3 LGALS9 LGMN LGR4 LGR5 LHX2 LHX6 LIMA1 LIMD2 LIMK1 LIMS1 LIPK LIPN LIPT2 LMAN2L LMO1 LMO4 LMTK1 LOX LPAR1 LPAR3 LPCAT4 LPIN1 LRCH1 LRFN1 LRP1 LRP11 LRP12 LRP1B LRRC23 LRRC31 LRRC34 LRRC66 LRRC71 LRRC75B LSP1 LTBP2 LURAP1 LYZ LZTS3 MAD2L1 MAD2L2 MAFG MAGEA11 MAGEC3 MAGI3 MAGIX MAMDC2 MAP1A MAP3K20 MAP3K3 MAPK10 MAPK11 MAPK15 MAPKAPK2 MARCHF3 MARCHF7 MARCKSL1 MARK4 MAST3 MATN2 MATN3 MCAM MCC MCF2L MCHR1 MCM2 MCM4 MCM5 MCM6 MCRIP1 MCU MDFIC MEAK7 MECOM MEI4 MEIS2 MEP1A MET METTL2A MFAP2 MGLL MGP MGST2 MGST3 MICALL1 MID1IP1 MID2 MISP MKS1 MKX MLLT11 MMADHC MMD MMP15 MMP2 MMRN2 MMS22L MNX1 MOAP1 MOGAT2 MON1A MPDZ MPPED2 MPV17 MRAP2 MREG MRGBP MRGPRX3 MRPL28 MRPL38 MRPL51 MRPL58 MRPS23 MRPS7 MRTO4 MS4A8 MSANTD3 MSANTD3-TMEFF1 MSH5 MSRB3 MST1R MT2A MTERF2 MTHFD1L MTIF3 MTNAP1 MTSS2 MUC1 MUC13 MUC17 MUC3A MUC5AC MXD1 MYBL1 MYCBPAP MYCL MYCN MYH14 MYH7B MYO1A MYO5A MYO6 MYO7B MYOM1 MYRFL MYZAP NAA50 NAB1 NAB2 NACAD NACC1 NAGA NALCN NANOG NAP1L1 NAP1L2 NAT14 NBEAL2 NCAPG NCAPH NCCRP1 NCEH1 NCF1 NCKAP1 NDE1 NDUFC2 NDUFC2-KCTD14 NDUFS1 NECAB2 NELFCD NEMP1 NEMP2 NETO2 NF2 NFAM1 NFIL3 NGFR NHS NID1 NIF3L1 NIN NIP7 NIPSNAP1 NKX2-8 NLGN2 NMD3 NMRAL1 NMUR1 NOCT NOG NOL11 NOMO1 NOSTRIN NPAS1 NPAS3 NPBWR1 NPC1L1 NPPC NPY4R NR0B2 NR1I2 NR3C1 NR3C2 NRAP NRG1 NRG2 NRG3 NRROS NRSN2 NSD2 NSMCE1 NTAQ1 NUAK1 NUDCD1 NUDCD2 NUDT16 NUDT19 NUDT21 NUP85 NUP93 NUPR1 OAF OCEL1 OGFOD1 OLFML2A OMP ONECUT2 ONECUT3 OPRL1 ORAI2 ORC3 OSBPL7 OSBPL9 OSER1 OSGEPL1 OSGIN2 OVGP1 OXGR1 P2RX4 P2RX5 PACS2 PAICS PAK1 PANX2 PAQR7 PAQR8 PARD6G PARVB PBLD PC PCDH18 PCSK5 PCSK7 PCYT1B PDCD1 PDCD1LG2 PDCD4 PDE3A PDGFB PDGFC PDX1 PEAK1 PEG10 PELI1 PELO PERM1 PES1 PF4V1 PFDN1 PFDN4 PFKFB2 PFKL PFKP PFN2 PFN4 PGAP3 PGAP4 PGBD2 PGC PGCKA1 PHETA1 PHF5A PHKA1 PHTF2 PI16 PIAS1 PIAS3 PIEZO2 PIGH PIGR PIK3AP1 PIK3C2B PIMREG PIP5K1A PIP5K1B PIRT PIWIL1 PIWIL2 PKDCC PKIA PLA2G10 PLA2G2A PLA2G4F PLAC8 PLAU PLCB3 PLCB4 PLCE1 PLEKHA6 PLEKHH1 PLEKHJ1 PLIN4 PLK4 PLLP PLPPR3 PLPPR5 PLS1 PLXNA1 PLXNA2 PLXNB1 PLXND1 PMAIP1 PNPLA2 POC1B-GALNT4 POF1B POGLUT3 POLM POLR1G POLR2C POLR2D POLR3H POPDC1 POPDC3 POU2AF3 POU5F1 PPAT PPFIBP2 PPIP5K1 PPP1R12B PPP1R14D PPP1R1B PPP1R36 PPP1R3B PPP2R5A PPP4R4 PPT1 PRC1 PRCP PRDM16 PRICKLE1 PRKAA2 PRKAB1 PRKAR1A PRKAR2B PRKCD PRKRA PRLR PRPS1 PRR11 PRR15 PRR15L PRR29 PRSS23 PRSS53 PSAT1 PSG5 PSG8 PSMC3IP PSMC5 PSMD12 PSMD14 PSMD2 PSMD7 PTGER2 PTPN1 PTPN13 PTPN14 PTPN18 PTPN22 PTPRH PTPRN2 PTPRQ PTTG1 PTX3 PWWP3B PYGL QPRT RAB20 RAB23 RAB25 RAB28 RAB31 RAB3B RAB8B RAC3 RACGAP1 RAD21 RAD51AP1 RAET1E RAET1G RALGAPA2 RALGPS1 RAPGEF5 RAPGEFL1 RASA1 RASEF RASGEF1A RASGEF1C RASGRP3 RASSF8 RBFOX2 RBL1 RBM47 RBMS2 RBMS3 RCN1 RCSD1 RDH12 RECQL REEP1 REEP6 REG4 RELN REP15 REPS2 RFC1 RFC2 RFC3 RFLNA RFLNB RFWD3 RGCC RGS13 RGS17 RGS20 RGS7 RGS9BP RHCG RHOU RILPL1 RIMKLA RIOX2 RIPK3 RMDN2 RMND5A RNASE1 RNASE4 RNASEL RNASET2 RNF103 RNF128 RNF150 RNF175 RNF183 RNF186 RNF217 RNF39 RNF4 RNF40 RNPS1 ROBO1 ROPN1L RPA1 RPE RPGRIP1L RPL26L1 RPRM RPS6KA4 RRN3 RSL1D1 RTN4 RUMY4 S100A8 S100A9 S1PR3 S1PR5 SACK1D SACK1E SAMD13 SAXO5 SCAMP2 SCGB2A1 SCGN SCHIP1 SCN4A SCTR SDR16C5 SEL1L3 SELENBP1 SELENON SEMA3C SEMA3D SEMA4G SEMG1 SEPTIN1 SEPTIN5 SEPTIN7 SEPTIN9 SERPINA4 SERPINB1 SERPINB6 SERPINE1 SERPINI1 SERPINI2 SERTAD2 SFTPA1 SFTPA2 SGCE SGIP1 SGK2 SGO2 SGTB SH2B3 SH2D5 SH2D7 SH3BGRL2 SH3RF1 SH3RF2 SHANK1 SHANK3 SHCBP1 SHH SHROOM2 SHROOM3 SIK1 SIPA1L2 SIRAL1 SIRT4 SIX3 SIX4 SKA1 SKA2 SKIDA1 SLAIN1 SLAMF6 SLC12A2 SLC16A12 SLC16A14 SLC16A3 SLC17A4 SLC18B1 SLC1A1 SLC20A1 SLC22A23 SLC25A12 SLC26A6 SLC2A4RG SLC35C1 SLC35F2 SLC37A2 SLC38A12 SLC38A2 SLC39A14 SLC39A5 SLC39A6 SLC3A1 SLC3A2 SLC40A1 SLC41A2 SLC43A1 SLC44A3 SLC44A4 SLC45A1 SLC4A4 SLC5A1 SLC5A2 SLC67A1 SLC68A1 SLC6A2 SLC6A20 SLC7A4 SLC7A5 SLC7A6 SLC9A2 SLC9A3 SLC9A4 SLC9B2 SLCO2A1 SLCO3A1 SLCO4C1 SLF1 SMARCAL1 SMC4 SMCO4 SMG8 SMIM24 SMO SMPD3 SMPDL3A SNAI1 SNAI2 SNAPC1 SNN SNTN SNX17 SNX2 SNX31 SORD SORL1 SOWAHD SOX12 SOX18 SPART SPATA12 SPATA24 SPATA31H1 SPECC1L SPINK1 SPINK4 SPMIP11 SPOCK3 SPR SPSB1 SRGAP1 SRGAP3 SRP68 SRP72 SRRM3 SSH1 SSTR1 ST13 ST6GALNAC6 ST8SIA4 ST8SIA6 STAP2 STARD10 STARD6 STIP1 STMN3 STX19 STXBP6 STYXL1 SUCLG2 SULT1C2 SUMO2 SUSD5 SV2A SYDE1 SYK SYN1 SYNC SYT1 SYT13 SYTL2 SYTL4 TACC3 TACO1 TAMALIN TBC1D10C TBC1D2 TBC1D31 TBX2 TBXA2R TC2N TCAIM TCEA3 TCEAL3 TCEAL4 TCF7L1 TCF7L2 TCFL5 TDRD3 TEDC2 TEKT1 TENT4B TENT5A TEX11 TEX14 TF TFAP2C TFCP2L1 TFEC TFF1 TFF3 TFPI2 THBS1 THOC5 THRSP TICAM2 TIMELESS TIMM10B TIMP1 TIMP2 TJP3 TK1 TLL1 TLL2 TLX1 TM4SF19 TM4SF20 TM4SF4 TM9SF3 TMED1 TMED7 TMED7-TICAM2 TMEFF1 TMEM121 TMEM125 TMEM131L TMEM132C TMEM150B TMEM163 TMEM17 TMEM171 TMEM185B TMEM190 TMEM200B TMEM221 TMEM237 TMEM243 TMEM253 TMEM255A TMEM278 TMEM38A TMEM40 TMEM52B TMEM59L TMEM82 TMEM97 TMEM98 TMEM9B TMPRSS11E TMSB4Y TMTC3 TMTC4 TNC TNFRSF11A TNFRSF12A TNFRSF18 TNFRSF19 TNFSF12 TNFSF12-TNFSF13 TNFSF13 TNIK TNK1 TNNT1 TNNT3 TOMM22 TPD52 TPD52L2 TPI1 TPM1 TPMT TPRN TPSG1 TPX2 TRAM1L1 TRIM10 TRIM15 TRIM23 TRIM37 TRIM40 TRIM55 TRIM68 TRIP13 TRMT112 TRNP1 TRO TROAP TRPC1 TRPC6 TRPM4 TRPM5 TSPAN19 TSPAN3 TSPAN4 TSPAN8 TSPO2 TSSK1B TTC13 TTC27 TTC29 TTC39A TTC39B TTK TTYH2 TUBA1A TUBA1B TUBB2A TUBB4A TUBB6 TUBD1 TULP1 TXNDC9 TYMP TYMS UBA7 UBALD2 UBE2C UBE2E2 UBE2E3 UBFD1 UBTD1 UCHL1 UNC45B UNC5CL UNC93A UPK3B UQCC4 USH1G USP10 USP3 USP31 USP37 USP5 UTP4 UTY UXS1 VAV1 VDR VEGFC VENTX VEZF1 VGLL3 VILL VIPR1 VRK2 VRTN VSIG1 VSIG2 VSTM5 VWDE WBP2 WDFY2 WDR31 WDR49 WNT10A WNT7B WNT9A WWC3 XPNPEP2 XPO6 XPOT XRCC6 XTBD1 XYLT1 YWHAG YWHAQ ZBBX ZBTB10 ZBTB18 ZC3H12C ZC3H15 ZC3H7A ZC3H7B ZDHHC21 ZFHX4 ZFP36 ZFP36L2 ZFPM1 ZFYVE16 ZFYVE27 ZG16 ZKSCAN2 ZMYND12 ZMYND15 ZNF189 ZNF195 ZNF211 ZNF367 ZNF474 ZNF512B ZNF513 ZNF57 ZNF648 ZNF700 ZNF703 ZNF750 ZNF763 ZNF792 ZNF823 ZNF843 ZNF853 ZNRF2 ZNRF3 ZSCAN16
Column: NIHMS958964-supplement-3.xlsx-ProteinCodingRNA-GeneSymbol
Caption: two subtypes defined by the nearly identical sets of samples (Figures 2A and S2A–S2F; **Table S2**)

Genes (184): ADAMTS1 ADAMTS3 ADCY1 ADD2 AFF3 AGBL4 AGTR1 ALX1 AP3B2 ATP10A B4GALNT1 B4GALNT4 BASP1 BCAT1 BMP3 BNIP3 BNIP3L BPTF CBFA2T3 CBS CD8A CDH2 CFAP20DC CHST10 CHSY3 CLGN COL6A2 COX11 CPE CRAMP1 CRISPLD1 CRTAC1 CYBC1 CYP7B1 DDIT4L DDX42 DNAH11 DPY19L2 DTNA DUSP5 DYNLL2 EDIL3 EDNRA EFEMP1 EML1 EN2 EPHX3 ERBB4 EVC EVC2 EYA4 FADS2 FBL FEZ1 FGF12 FGFR1 FIBIN FIGN FLI1 FLRT2 FLT1 FOXC2 FOXL2 FSTL4 GALNT13 GALR2 GFPT2 GJC1 GLT8D2 GNAO1 GPR27 GPR37 GPR85 GPX7 GRB2 GRM5 HDGFL3 HEYL HOXA1 IGF2 IGFBP3 IKZF1 INS-IGF2 IRX3 ITGA4 JMJD6 KCNK2 KCNS3 KCNT2 KCNV1 KIF1A KIF5C LAYN LDHB LRRTM1 MARK1 MATR3 MED12L MFSD11 MMP2 MYEF2 NALCN NBEA NID1 NKX2-8 NLGN1 NPFFR2 NPY1R NRG1 NTRK2 OLFM2 OTP P2RY1 PDE3A PEG10 PER2 PKIA PLA2G7 POPDC1 PRDM13 PRDM5 PREX1 PRKAR2B PRKD1 PTPRS PYGO1 QRFPR RADIL RANBP17 RASGRF2 RECK RET RFTN1 RGS20 RIMS2 RNF175 ROBO1 RPRM S1PR1 SENP5 SGCE SLC22A17 SLC25A21 SLCO4C1 SLIT3 SLITRK5 SMO SNAP25 SNCA ST8SIA2 ST8SIA4 ST8SIA6 STC2 SUSD5 SYT1 TAF5L TAFA4 TAFA5 TBX3 TFPI2 TIAM1 TM6SF1 TMEFF2 TMTC1 TNXB TSHZ3 TUB TUSC3 UCHL1 UNC5C VEGFC VGLL3 VIM WASF3 WNT7A WNT9A ZDBF2 ZFP64 ZFPM2 ZNF354C ZNF660 ZNF738 ZNF75A ZNF853
Column: NIHMS958964-supplement-3.xlsx-CIMP_CpG-Gene_EnsemblID
Caption: two subtypes defined by the nearly identical sets of samples (Figures 2A and S2A–S2F; **Table S2**)

Genes (185): ADAMTS1 ADAMTS3 ADCY1 ADD2 AFF3 AGBL4 AGTR1 ALX1 AP3B2 ATP10A B4GALNT1 B4GALNT4 BASP1 BCAT1 BMP3 BNIP3 BNIP3L BPTF CBFA2T3 CBS CD8A CDH2 CFAP20DC CHST10 CHSY3 CLGN COL6A2 COX11 CPE CRAMP1 CRISPLD1 CRTAC1 CYBC1 CYP7B1 DDIT4L DDX42 DNAH11 DPY19L2 DTNA DUSP5 DYNLL2 EDIL3 EDNRA EFEMP1 EML1 EN2 EPHX3 ERBB4 EVC EVC2 EYA4 FADS2 FBL FEZ1 FGF12 FGFR1 FIBIN FIGN FLI1 FLRT2 FLT1 FOXC2 FOXL2 FSTL4 GALNT13 GALR2 GFPT2 GJC1 GLT8D2 GNAO1 GPR27 GPR37 GPR85 GPX7 GRB2 GRM5 HDGFL3 HEYL HOXA1 IGF2 IGFBP3 IKZF1 INS-IGF2 IRX3 ITGA4 JMJD6 KCNK2 KCNS3 KCNT2 KCNV1 KIF1A KIF5C LAYN LDHB LRRTM1 MARK1 MATR3 MED12L MFSD11 MMP2 MYEF2 NALCN NBEA NID1 NKX2-8 NLGN1 NPBWR1 NPFFR2 NPY1R NRG1 NTRK2 OLFM2 OTP P2RY1 PDE3A PEG10 PER2 PKIA PLA2G7 POPDC1 PRDM13 PRDM5 PREX1 PRKAR2B PRKD1 PTPRS PYGO1 QRFPR RADIL RANBP17 RASGRF2 RECK RET RFTN1 RGS20 RIMS2 RNF175 ROBO1 RPRM S1PR1 SENP5 SGCE SLC22A17 SLC25A21 SLCO4C1 SLIT3 SLITRK5 SMO SNAP25 SNCA ST8SIA2 ST8SIA4 ST8SIA6 STC2 SUSD5 SYT1 TAF5L TAFA4 TAFA5 TBX3 TFPI2 TIAM1 TM6SF1 TMEFF2 TMTC1 TNXB TSHZ3 TUB TUSC3 UCHL1 UNC5C VEGFC VGLL3 VIM WASF3 WNT7A WNT9A ZDBF2 ZFP64 ZFPM2 ZNF354C ZNF660 ZNF738 ZNF75A ZNF853
Column: NIHMS958964-supplement-3.xlsx-CIMP_CpG-Gene_Symbol
Caption: two subtypes defined by the nearly identical sets of samples (Figures 2A and S2A–S2F; **Table S2**)

Genes (17): ACACA ANXA2 ARHGEF2 BCR CDC42 CMPK1 DCLRE1C DDR1 DDX42 DNM2 GABPB2 MT-ND6 PHC2 PRIM2 STRAP STXBP6 TRIM44
Column: NIHMS958964-supplement-3.xlsx-fusionTranscript-LeftGene
Caption: two subtypes defined by the nearly identical sets of samples (Figures 2A and S2A–S2F; **Table S2**)

Genes (16): ADAM10 ARVCF ATAT1 CD44 EVA1B FAM222B GMPR LDHB MLLT11 MMP19 NMNAT3 SEPTIN7 SESN2 SSR2 VMP1 ZNF682
Column: NIHMS958964-supplement-3.xlsx-fusionTranscript-RightGene
Caption: two subtypes defined by the nearly identical sets of samples (Figures 2A and S2A–S2F; **Table S2**)

Genes (714): A4GNT AARS1 AASDHPPT ABCG5 ABCG8 ACKR3 ACKR4 ACP3 ACP7 ACSS1 ADAM12 ADAM17 ADGB ADGRL3 ADH1A ADH6 ADRA2A AEBP2 AGBL5 AGTRAP AKAP19 AKR1B10 AKR7A3 AKR7L ALDH2 ALDOB ALYREF AMN AMOT ANAPC11 ANKRD65 ANKRD9 ANKUB1 ANXA1 ANXA10 ANXA13 APOBEC1 AQP12B ARHGAP6 ARK2C ARL6IP6 ARSB ARSJ ASAP1 ASCC1 ASCL5 ASPHD2 ASPRV1 ATAD2 ATOH1 ATP1B1 ATP2A3 ATP7B ATP8A1 ATRNL1 AUNIP AURKA AXL B4GALNT1 BAIAP2 BCL11B BCL2L15 BDKRB1 BICD2 BIRC5 BMAL2 BMP2 BNIP5 BOLA2 BTF3L4 BTNL8 BTNL9 BUB1 BZW1 C12orf75 C18orf54 C1orf198 C22orf23 C2CD4B C9orf152 CA13 CA14 CA3 CACNA1C CACNA1D CADPS CALML4 CAMK1D CAMSAP3 CAPN5 CAPN8 CAPNS2 CARMIL3 CASK CASKIN1 CASR CATSPERB CAV1 CBARP CBS CBX5 CCDC74B CCDC8 CCL24 CCNA2 CCNB1 CCND1 CCNF CCR3 CCR6 CCR9 CCRL2 CD300LF CDC42EP3 CDCA5 CDH16 CDH26 CDX2 CEBPB CENPA CENPH CENPN CEP128 CEP170B CEP20 CES2 CETN3 CFAP206 CFAP54 CFL2 CH25H CHST11 CIDEB CIP2A CKAP2L CKMT1A CKMT1B CLDN14 CLDN18 CLDN23 CLDND1 CLEC2D CLGN CLMB CLMP CLYBL CMKLR2 CMPK1 CNGB1 CNNM1 CNTNAP3 COL28A1 COL8A1 COL8A2 COLGALT2 COQ10B COQ8A CORO1A CPA4 CPED1 CPLANE1 CPNE5 CPNE9 CRACD CRACR2B CREB3L1 CROCC2 CRYL1 CSRP2 CTF1 CTSE CUEDC1 CYP24A1 CYP2C18 CYP2C19 CYP2C9 CYP2S1 CYP3A4 CYP3A5 CYP4F12 CYP4F22 CYSTM1 DAPK2 DCBLD2 DDC DDIAS DDIT4L DEGS2 DEPDC1 DGKI DIRAS2 DLX2 DMC1 DNAH11 DNPH1 DRAP1 DTNA DUSP8 DYNLT2B ECHDC3 EDARADD EDN3 EFCC1 EFEMP1 EGFR EID3 EIF4H ELF3 ELL2 EME1 EMP1 ENO1 EPGN EPHA10 EPS8L3 EQTN EREG ERICH5 ERN2 EXOC3L4 EXOC6 FAM171B FAM217A FAM221A FANCA FAT2 FAT3 FBN2 FBP1 FBXL22 FBXO36 FCGRT FGD1 FGF5 FGFR2 FGFR4 FHIP1B FIGN FJX1 FLRT1 FMNL1 FMO5 FNDC4 FNDC5 FOS FOXA2 FOXJ1 FOXM1 FOXP4 FOXRED2 FRAT1 FRAT2 FUT2 FUT4 FUT6 FXR1 FZD6 GAPDH GAS2 GATA3 GATA6 GBE1 GCKR GDPD2 GGH GGT7 GINS2 GJB1 GJC1 GLIS2 GLRB GLYCTK GMDS GMFG GMPS GNB4 GNG2 GPM6B GPR19 GPR37 GPRIN2 GPX2 GPX7 GRAMD1B GRIN3B GSDMB GSDMC GSKIP GSPT1 GSTM4 GTF3C1 GTF3C3 HABP2 HACD1 HAT1 HBEGF HCAR2 HCRT HDHD3 HFM1 HIP1R HJURP HLA-G HMGA2 HMGXB4 HNF4G HOXC5 HR HS3ST5 HSD11B2 HSD17B2 HSPA13 HTR2B HTR7 ICA1 IFITM10 IFT172 IGSF9 IHH IL20RB IL6 IPO11 IQCE IQGAP2 ISM2 ITGA4 ITIH1 ITPRIPL2 IYD JPT2 JTB KALRN KARS1 KCNC4 KCNE3 KCNH8 KCNJ11 KCNK10 KCNK2 KCNK5 KCNMB4 KCNN1 KCNQ5 KCTD12 KIF12 KIF13A KIF17 KIF18A KIF20A KIF23 KIF2A KLC3 KLHDC7B KLHL4 KLHL5 KLK1 KLK5 KLRC2 KLRC4 KLRK1 KNSTRN KPNA2 KRTAP5-10 KRTAP5-2 KRTAP5-5 LAMA4 LAMP5 LAPTM5 LARP6 LCN10 LDHB LDHD LGALS1 LGALS4 LGALS9 LGMN LHX2 LIMD2 LIPK LIPN LMO4 LOX LPIN1 LRP1B LRRC23 LRRC66 LRRC75A LSP1 LTBP2 LYZ MAD2L1 MAP3K20 MAPK11 MARCHF3 MCAM MCC MCHR1 MCM2 MCM5 MEAK7 MEI4 MEIS2 MFAP2 MGST2 MICALL1 MISP MLLT11 MMD MMRN2 MNX1 MOB3B MPC2 MRPS23 MRPS7 MS4A8 MSH6 MT2A MTBP MTHFD1L MTSS2 MUC13 MUC17 MUC3A MYBL1 MYL4 MYO1A MYO5A MYO7B NAB2 NALCN NANOG NAP1L2 NCAPD2 NCAPG2 NCAPH NCCRP1 NCF1 NDE1 NDUFC2-KCTD14 NECAB2 NEMP1 NEMP2 NFIL3 NHERF4 NIBAN2 NIF3L1 NIP7 NOCT NOMO1 NOSTRIN NPC1L1 NPY4R NR1I2 NR3C1 NR3C2 NRG1 NRROS NRSN2 NUAK1 NUDT14 NUDT21 NUP93 OGFOD1 OLFML2A OMP ONECUT2 ONECUT3 ORC6 OSBPL7 OSGEPL1 OSGIN2 P2RX5 PANX2 PAQR7 PAQR8 PCSK5 PDCD1 PDCD1LG2 PDX1 PELI1 PERM1 PFN2 PGBD2 PHETA1 PHGR1 PHKA1 PHTF2 PIK3AP1 PIP5K1B PIWIL1 PIWIL4 PKDCC PLA2G10 PLA2G4F PLAU PLCB4 PLEKHA6 PLEKHH1 PLIN4 PLK1 PLK4 PLLP PLS3 PLXNA2 PMAIP1 POGLUT3 POLR2C POPDC3 PPFIBP2 PPP1R1B PRC1 PRDM16 PRICKLE1 PRKAR1A PRR11 PRR15L PRR29 PRSS23 PSG5 PSG9 PSMD12 PSMD14 PSMD2 PSMD7 PTGER2 PTX3 PWWP3B PYGL RAB20 RAB23 RAB31 RACGAP1 RAD51AP1 RAPGEFL1 RASA1 RBP7 RCSD1 RDH12 RDX RECQL REG4 REPS2 RETSAT RFC2 RFC3 RFTN2 RFWD3 RFX8 RGS20 RGS7 RILPL1 RIMKLA RIPK3 RNASE1 RNASE4 RNASET2 RNF103 RNF150 RNF183 RPS27L S100A8 S100A9 S1PR5 SACK1E SAXO5 SCGB2A1 SCGN SCHIP1 SCIN SEL1L3 SELENBP1 SEMA3C SEMG1 SEPTIN5 SERPINB1 SERPINE1 SERPINI1 SGCE SGO2 SH2D5 SH2D6 SHC2 SHCBP1 SHH SIPA1L2 SIRAL1 SKA2 SKIDA1 SLC16A14 SLC16A3 SLC1A1 SLC20A1 SLC25A12 SLC25A17 SLC35C1 SLC35F2 SLC37A1 SLC37A2 SLC39A5 SLC3A1 SLC3A2 SLC40A1 SLC41A2 SLC43A1 SLC44A4 SLC45A3 SLC47A1 SLC4A10 SLC4A4 SLC5A9 SLC67A1 SLC6A19 SLC6A20 SLC7A5 SLC9A2 SLC9B2 SLCO2A1 SLCO2B1 SLCO3A1 SLF1 SMCO4 SMIM24 SMIM32 SMPD3 SNAI2 SOX18 SPATA31H1 SPIRE2 SPR SPSB1 SRGN SSTR1 ST13 STMN3 STRAP SUCLG2 SUMO2 SYT1 SYT13 TAC3 TAMALIN TCF7L1 TEP1 TFAP2C TFCP2L1 TIMP1 TK1 TLN2 TM4SF19 TM4SF5 TM6SF1 TM6SF2 TM9SF3 TMEM121 TMEM132C TMEM163 TMEM237 TMEM238L TMEM253 TMEM255A TMEM82 TMEM98 TMPRSS11E TNFRSF11A TNFRSF1A TNFSF12-TNFSF13 TNIK TNNT3 TP63 TPD52L2 TPMT TPX2 TRIM10 TRIM15 TRIM37 TRIM40 TSPAN19 TSPAN3 TSPAN8 TSPO2 TTC13 TTR TUBB6 TUBD1 TULP3 UBXN2A UNC5CL UPK3B UQCC4 USP31 USP37 USP5 UTP4 VEGFC VILL VIM VRK2 VSIG2 VSTM5 VWDE WDR49 XPO6 XRCC6 YWHAG YWHAQ ZBBX ZC3H12C ZC3H7B ZFP36L2 ZFPM1 ZFYVE16 ZMYND15 ZNF823 ZNF853
Column: NIHMS958964-supplement-3.xlsx-TumorSubtypeCentroids-HumanEnsemblID
Caption: two subtypes defined by the nearly identical sets of samples (Figures 2A and S2A–S2F; **Table S2**)

Genes (717): A4GNT AARS1 AASDHPPT ABCG5 ABCG8 ACKR3 ACKR4 ACP3 ACP7 ACSS1 ADAM12 ADAM17 ADGB ADGRL3 ADH1A ADH6 ADRA2A AEBP2 AGBL5 AGTRAP AKAP19 AKR1B10 AKR7A3 AKR7L ALDH2 ALDOB ALYREF AMN AMOT ANAPC11 ANKRD65 ANKRD9 ANKUB1 ANXA1 ANXA10 ANXA13 APOBEC1 AQP12B ARHGAP6 ARK2C ARL6IP6 ARSB ARSJ ASAP1 ASCC1 ASCL5 ASPHD2 ASPRV1 ATAD2 ATOH1 ATP1B1 ATP2A3 ATP7B ATP8A1 ATRNL1 AUNIP AURKA AXL B4GALNT1 BAIAP2 BCL11B BCL2L15 BDKRB1 BICD2 BIRC5 BMAL2 BMP2 BNIP5 BOLA2 BTF3L4 BTNL8 BTNL9 BUB1 BZW1 C12orf75 C18orf54 C1orf198 C22orf23 C2CD4B C9orf152 CA13 CA14 CA3 CACNA1C CACNA1D CADPS CALML4 CAMK1D CAMSAP3 CAPN5 CAPN8 CAPNS2 CARMIL3 CASK CASKIN1 CASR CATSPERB CAV1 CBARP CBS CBX5 CCDC74B CCDC8 CCL24 CCNA2 CCNB1 CCND1 CCNF CCR3 CCR6 CCR9 CCRL2 CD300LF CDC42EP3 CDCA5 CDH16 CDH26 CDX2 CEBPB CENPA CENPH CENPN CEP128 CEP170B CEP20 CES2 CETN3 CFAP54 CFL2 CH25H CHN2 CHST11 CIDEB CIP2A CKAP2L CKMT1A CKMT1B CLDN14 CLDN18 CLDN23 CLDND1 CLEC2D CLGN CLMB CLMP CLYBL CMKLR2 CMPK1 CNGB1 CNNM1 CNTNAP3 COL28A1 COL8A1 COL8A2 COLGALT2 COQ10B COQ8A CORO1A CPA4 CPED1 CPLANE1 CPNE5 CPNE9 CRACD CRACR2B CREB3L1 CRYL1 CSRP2 CTF1 CTSE CUEDC1 CYP24A1 CYP2C18 CYP2C19 CYP2C9 CYP2S1 CYP3A4 CYP3A5 CYP4F12 CYP4F22 CYSTM1 DAPK2 DCBLD2 DDC DDIAS DDIT4L DEGS2 DEPDC1 DGKI DIRAS2 DLX2 DMC1 DNAH11 DNPH1 DRAP1 DTNA DUSP8 DYNLT2B ECHDC3 EDARADD EDN3 EFCC1 EFEMP1 EGFR EID3 EIF4H ELF3 ELL2 EME1 EMP1 ENO1 EPGN EPHA10 EPS8L3 EQTN EREG ERICH5 ERN2 EXOC3L4 EXOC6 FAM171B FAM217A FAM221A FANCA FAT2 FAT3 FBN2 FBP1 FBXL22 FBXO36 FCGRT FGD1 FGF5 FGFR2 FGFR4 FHIP1B FIGN FJX1 FLRT1 FMNL1 FMO5 FNDC4 FNDC5 FOS FOXA2 FOXJ1 FOXM1 FOXP4 FOXRED2 FRAT1 FRAT2 FUT2 FUT4 FUT6 FXR1 FZD6 GAPDH GAS2 GATA3 GATA6 GBE1 GCKR GDPD2 GGH GGT7 GINS2 GJB1 GJC1 GLIS2 GLRB GLYCTK GMDS GMFG GMPS GNB4 GNG2 GPM6B GPR19 GPR37 GPRIN2 GPX2 GPX7 GRAMD1B GRIN3B GSDMB GSDMC GSKIP GSPT1 GSTM4 GTF3C1 GTF3C3 HABP2 HACD1 HAT1 HBEGF HCAR2 HCRT HDHD3 HFM1 HIP1R HJURP HLA-G HMGA2 HMGXB4 HNF1B HNF4G HOXC5 HR HS3ST5 HSD11B2 HSD17B2 HSPA13 HTR2B HTR7 ICA1 IFITM10 IFT172 IGSF9 IHH IL20RB IL6 IPO11 IQCE IQCJ-SCHIP1 IQGAP2 ISM2 ITGA4 ITIH1 ITPRIPL2 IYD JTB KALRN KARS1 KCNC4 KCNE3 KCNH8 KCNJ11 KCNK10 KCNK2 KCNK5 KCNMB4 KCNN1 KCNQ5 KCTD12 KIF12 KIF13A KIF17 KIF18A KIF20A KIF23 KIF2A KLC3 KLHDC7B KLHL4 KLHL5 KLK1 KLK5 KLRC2 KLRC3 KLRC4 KLRC4-KLRK1 KLRK1 KNSTRN KPNA2 KRTAP5-10 KRTAP5-2 KRTAP5-5 LAMA4 LAMP5 LAPTM5 LARP6 LCN10 LCN6 LDHB LDHD LGALS1 LGALS4 LGALS9 LGMN LHX2 LIMD2 LIPK LIPN LMO4 LOX LPIN1 LRP1B LRRC23 LRRC66 LRRC75A LSP1 LTBP2 LYZ MAD2L1 MAP3K20 MAPK11 MCAM MCC MCHR1 MCM2 MCM5 MEAK7 MEI4 MEIS2 MFAP2 MGST2 MICALL1 MISP MLLT11 MMD MMRN2 MNX1 MOB3B MPC2 MRPS23 MRPS7 MS4A8 MSH6 MT2A MTBP MTHFD1L MTSS2 MUC13 MUC17 MUC3A MYBL1 MYL4 MYO1A MYO5A MYO7B NAB2 NALCN NANOG NAP1L2 NCAPD2 NCAPG2 NCAPH NCCRP1 NCF1 NDE1 NDUFC2-KCTD14 NECAB2 NEMP1 NEMP2 NFIL3 NHERF4 NIBAN2 NIF3L1 NIP7 NOCT NOMO1 NOSTRIN NPC1L1 NPY4R NR1I2 NR3C1 NR3C2 NRG1 NRROS NRSN2 NUAK1 NUDT14 NUDT21 NUP93 OGFOD1 OLFML2A OMP ONECUT2 ONECUT3 ORC6 OSBPL7 OSGEPL1 OSGIN2 P2RX5 PANX2 PAQR7 PAQR8 PCSK5 PDCD1 PDCD1LG2 PDX1 PELI1 PERM1 PFN2 PGBD2 PGGT1B PHETA1 PHGR1 PHKA1 PHTF2 PIK3AP1 PIP5K1B PIWIL1 PIWIL4 PKDCC PLA2G10 PLA2G4F PLAU PLCB4 PLEKHA6 PLEKHH1 PLIN4 PLK1 PLK4 PLLP PLS3 PLXNA2 PMAIP1 POGLUT3 POLR2C POPDC3 PPFIBP2 PPP1R1B PRC1 PRDM16 PRICKLE1 PRKAR1A PRR11 PRR15L PRR29 PRSS23 PSG5 PSG9 PSMD12 PSMD14 PSMD2 PSMD7 PTGER2 PTX3 PWWP3B PYGL RAB20 RAB23 RAB31 RACGAP1 RAD51AP1 RAPGEFL1 RASA1 RBP7 RCSD1 RDH12 RDX RECQL REG4 REPS2 RETSAT RFC2 RFC3 RFLNA RFTN2 RFWD3 RFX8 RGS20 RGS7 RILPL1 RIMKLA RIPK3 RNASE1 RNASE4 RNASET2 RNF103 RNF150 RNF183 RPS27L S100A8 S100A9 S1PR3 S1PR5 SACK1E SAXO5 SCGB2A1 SCGN SCHIP1 SCIN SEL1L3 SELENBP1 SEMA3C SEMG1 SERPINB1 SERPINE1 SERPINI1 SGCE SGO2 SH2D5 SH2D6 SHC2 SHCBP1 SHH SIPA1L2 SIRAL1 SKA2 SKIDA1 SLC16A14 SLC16A3 SLC1A1 SLC20A1 SLC25A12 SLC25A17 SLC35C1 SLC35F2 SLC37A1 SLC37A2 SLC39A5 SLC3A1 SLC3A2 SLC40A1 SLC41A2 SLC43A1 SLC44A4 SLC45A3 SLC47A1 SLC4A10 SLC4A4 SLC5A9 SLC67A1 SLC6A19 SLC6A20 SLC7A5 SLC9A2 SLC9B2 SLCO2A1 SLCO2B1 SLCO3A1 SLF1 SMCO4 SMIM24 SMPD3 SNAI2 SOX18 SPATA31H1 SPIRE2 SPR SPSB1 SRGN SSTR1 ST13 STMN3 STRAP SUCLG2 SUMO2 SYT1 SYT13 TAC3 TAMALIN TCF7L1 TEP1 TFAP2C TFCP2L1 TIMP1 TK1 TLN2 TM4SF19 TM4SF5 TM6SF1 TM6SF2 TM9SF3 TMEM121 TMEM132C TMEM163 TMEM237 TMEM238L TMEM253 TMEM255A TMEM82 TMEM98 TMPRSS11E TNFRSF11A TNFRSF1A TNFSF12-TNFSF13 TNIK TNNT3 TP63 TPD52L2 TPMT TPX2 TRIM10 TRIM15 TRIM37 TRIM40 TSPAN19 TSPAN3 TSPAN8 TSPO2 TTC13 TTR TUBB6 TUBD1 TULP3 UBXN2A UNC5CL UPK3B UQCC4 USP31 USP37 USP5 UTP4 VEGFC VILL VIM VRK2 VSIG2 VSTM5 VWDE WDR49 XPO6 XRCC6 YWHAG YWHAQ ZBBX ZC3H12C ZC3H7B ZFP36L2 ZFPM1 ZFYVE16 ZMYND15 ZNF823 ZNF853
Column: NIHMS958964-supplement-3.xlsx-TumorSubtypeCentroids-HumanGeneSymbol
Caption: two subtypes defined by the nearly identical sets of samples (Figures 2A and S2A–S2F; **Table S2**)

Genes (757): ABCA3 ABCA7 ABHD12 ABHD16A ACER3 ACOT8 ACOX3 ACRBP ACSL5 ACTR3B ADAMTS16 ADAMTS2 ADAP1 ADI1 ADO ADPRS AEBP1 AGGF1 AGPAT5 AIG1 AIM2 AKR1A1 ALCAM ALDH18A1 ALDH1L2 ALDH3B1 ALKBH6 AMDHD1 AMDHD2 AMZ1 ANGPTL2 ANKRD1 ANKS1B ANPEP ANTKMT ANTXR1 ANXA3 ANXA9 AOC3 AP1S3 AP3S1 AP5Z1 APLP2 APRT AQP5 ARAP1 ARAP2 ARCN1 ARHGAP17 ARHGAP18 ARHGAP25 ARHGAP9 ARHGEF1 ARHGEF4 ARL11 ARL8B ARMC10 ARPC5 ARRDC1 ARRDC2 ASL ATF3 ATG3 ATP13A2 ATP1B3 ATP6V0A1 ATP6V0B ATP6V0C ATP6V0D1 ATP6V0D2 ATP6V0E1 ATP6V1B2 ATP6V1C1 ATP6V1E1 ATP6V1F ATP8B4 AUP1 B2M B3GNT7 B4GALT1 BAG2 BATF3 BCAN BCAT1 BCL9L BID BLVRA BMP1 BMP5 BOC BRI3 BRMS1 BSCL2 BSN C11orf24 C12orf43 C18orf32 C1QTNF6 C9orf43 C9orf72 CACNA1A CACNA1G CADM1 CAPG CARD11 CARM1 CARS2 CASP1 CASP9 CCDC61 CCDC80 CCT6A CD180 CD200R1 CD22 CD274 CD28 CD300A CD37 CD48 CD68 CD74 CD83 CD84 CD9 CDC42SE2 CDCA7L CDK18 CDK9 CENPX CEP112 CERCAM CERK CERKL CERS2 CHAC1 CHST13 CHSY3 CKAP4 CKB CKLF CLCN3 CLCN7 CLEC12A CLEC7A CLP1 CLSTN2 CMC1 CNDP2 CNN1 CNOT12 CNPY4 COL13A1 COL1A1 COL1A2 COL23A1 COL3A1 COL5A1 COL5A2 COL6A2 COL6A3 COL7A1 COMMD7 COMTD1 COPA COPB2 COTL1 COX17 CREG1 CRLF2 CSF2RA CSGALNACT1 CSTB CTSB CTSS CTSV CTSZ CTTN CXADR CXCR1 CYB561D1 CYBA CYFIP2 CYP27A1 CYP4F3 CYP4V2 DAGLB DCAF11 DCBLD1 DCTN4 DDB1 DDHD1 DDR1 DDRGK1 DDX1 DDX5 DDX55 DEGS1 DENND11 DENND1A DENND1C DENND2C DENND4B DGKZ DGUOK DHCR7 DHPS DHRS3 DHX34 DIAPH1 DLG4 DLL1 DNAJA3 DNASE1L1 DNASE2 DNMT3A DOCK10 DOK5 DOLPP1 DROSHA DTD2 DTNBP1 DUSP4 EDEM2 EDF1 EFHD2 EIF2S2 EIF4E3 EMC8 EMILIN1 ENAH EPB41L3 EPHA1 ESYT1 EVL F10 F7 FABP5 FAIM FAM114A1 FAM131B FAM171A1 FAM174A FAM20C FAM219A FAM241A FAM50A FARP2 FBLN2 FBN1 FBXL13 FBXW7 FCER1G FCGR2A FCHO1 FERMT2 FGFR1 FGL2 FHOD3 FKBP10 FKBP14 FKBP1B FKBP2 FKBP7 FKBP9 FLNC FNIP2 FRMD6 FTH1 FTO FUT7 FUT8 GADD45B GAS1 GAS2L3 GCA GCNT2 GIN1 GLI3 GLIPR1 GLIPR2 GLTP GM2A GNGT2 GNPTG GOPC GPN1 GPNMB GPR137B GPR153 GPR155 GPSM3 GPX1 GRB2 GREM1 GRIK4 GRIPAP1 GSR GUSB H2AC25 H2BC11 HACL2 HAL HAPLN4 HCST HDLBP HEXA HHEX HK3 HLA-DQA1 HLA-DQB1 HOPX HOXB2 HPGDS HPSE HS3ST1 HSD17B11 HSD17B8 HSDL1 HTR1B HTRA2 HVCN1 ICAM1 ID2 IFT56 IGDCC4 IGSF8 IKBIP IKBKB IL10RB IL12RB2 IL27RA IMPACT INPP4A INSIG1 INSYN1 IQSEC1 IRF5 IRF8 ISOC2 ITGA11 ITGA5 ITGAX ITGB2 ITPK1 JPT1 KANSL2 KCNJ15 KCNV1 KDELR3 KIAA0930 KLC4 KREMEN1 LACTB LAIR1 LAMA1 LAMB1 LAMP1 LAMTOR1 LAMTOR3 LAMTOR4 LAT LAT2 LEPROTL1 LGALS3 LIPA LITAF LMAN1 LMO2 LOXL2 LPAR1 LPAR6 LPIN3 LPL LPXN LRAT LRCH2 LRCH4 LRRC15 LRRC17 LRRC59 LTA4H LTAP1 LY9 LY96 LYPLA2 LYRM9 LYSET LZTS3 MAB21L3 MADD MAGED1 MAGED2 MALT1 MAP1A MAP3K1 MAP3K9 MAP4K1 MAP4K4 MAPK3 MARCHF2 MAST3 MATK MATN3 MAX MBLAC2 MBNL1 MBOAT2 MCL1 MCUR1 METTL17 MFSD12 MGAT4B MINK1 MITF MKRN1 MMP19 MMP2 MOCOS MORF4L2 MOXD1 MPDU1 MRGBP MSRA MST1R MTFR1 MTG1 MTHFS MVD MYL12A MYL9 MYO1F MYO1G MYORG N4BP2L1 NAA20 NAAA NAGK NAGLU NAGPA NARS1 NBEAL2 NCEH1 NCF2 NDRG4 NDUFA1 NECTIN1 NEFH NEURL2 NFATC4 NME3 NOD1 NPY NPY2R NR1H3 NR2C2AP NRAS NREP NRG2 NT5DC2 NUDT16 NXN NYNRIN OCEL1 ODAPH OGFOD3 OPLAH ORMDL1 ORMDL2 OSBPL10 OSTF1 OSTM1 OXCT1 P2RX4 PALLD PAPPA PCTP PDCD10 PDE10A PDE1A PDE3B PDGFB PDXDC1 PDXK PHF1 PHKG2 PIANP PIK3CB PIK3R5 PIP4P1 PIP5K1A PKDREJ PKIB PLA1A PLA2G15 PLAT PLCB2 PLD2 PLD3 PLEK PLEKHF2 PLEKHM2 PLEKHO1 PLEKHO2 PLGRKT PLPBP PLXNC1 POFUT3 POLD3 POSTN PPARG PPIC PPT2 PRKCD PRKCH PRKD1 PSAP PSD4 PSEN2 PSMB6 PSMB9 PSME4 PSMG4 PTAFR PTCHD1 PTGES3L PTGFRN PTK2B PTK7 PTPMT1 PTPN7 PTPRE PTPRG PTPRN PUSL1 PXDC1 PYCARD PYCR1 QDPR QSOX1 RAB19 RAB7A RAB9A RABGGTA RAD23B RAP2B RASA4 RASSF3 RBCK1 RBFOX2 RCBTB2 RCN1 RENBP RETREG2 RHOH RILPL2 RINL RIT1 RNF128 RNF13 RNF130 RNF166 RNH1 RNPEPL1 ROBO1 RPGR RPP21 RRM2 RTF2 RTN3 RYK S100A1 SAMD10 SAP25 SASH3 SBSPON SCLY SDCBP SEC11C SEC23A SEC23IP SEC24D SEC31A SELPLG SENP2 SERINC2 SERPINF1 SERPINH1 SFN SFRP1 SFT2D1 SFT2D2 SH3BGRL3 SH3BP2 SH3D19 SH3TC1 SHARPIN SHC1 SHISAL1 SHLD1 SHROOM1 SIRPA SIRT7 SIT1 SLAMF7 SLAMF8 SLC11A1 SLC15A3 SLC16A4 SLC20A2 SLC25A13 SLC2A10 SLC31A2 SLC35B3 SLC35D2 SLC35F6 SLC38A10 SLC38A4 SLC39A14 SLC46A3 SLC48A1 SLC4A2 SLC66A3 SLC6A17 SLC6A9 SLC7A2 SLC8B1 SLIT1 SMG9 SMIM12 SMIM3 SMPDL3A SNX5 SPARC SPCS2 SPTSSA SRD5A3 SRPX SRSF2 SSC5D SSR3 ST18 ST3GAL2 STAP1 STEAP2 STIL STK10 STMN4 STX3 STX4 STX7 STXBP2 SUB1 SURF1 SYNGR2 TAF10 TAFAZZIN TANGO2 TARS1 TBC1D16 TBC1D2 TBC1D9 TBX3 TCIRG1 TEC TECPR1 TEN1 TENT5C TFEB TFPI2 TGFB2 THBS2 TIFA TIPE2 TK2 TKT TM7SF2 TMEM106A TMEM106C TMEM119 TMEM140 TMEM150B TMEM154 TMEM169 TMEM179B TMEM256 TMEM35B TMEM50A TMEM51 TMEM62 TMEM65 TMEM71 TMEM80 TMEM9B TNFAIP6 TNFRSF1B TOMM34 TOR1AIP2 TOX2 TPCN2 TPRA1 TRAF5 TRAPPC2L TRIM17 TRIM29 TRO TRPM1 TRPV2 TSLIG3A TXN TXNDC5 TYK2 UAP1L1 UBA3 UBALD1 UBAP2 UBE2L3 UBL3 UBTD2 UCKL1 UCN2 UNC13B UNC13D USF2 USO1 UST VAC14 VAMP8 VASN VAT1 VAV2 VCAN VDAC2 WBP2 WDR41 WDR91 WFS1 WHRN WIPI1 WNT2B WNT5A WSCD2 XRCC1 XTBD1 YAP1 YKT6 ZBTB7C ZDHHC18 ZDHHC5 ZFP37 ZFP90 ZFYVE28 ZHX3 ZNF25 ZNF260 ZNF608 ZNRF2
Column: NIHMS958964-supplement-3.xlsx-StromalSubtypeCentroids-HumanEnsemblID
Caption: two subtypes defined by the nearly identical sets of samples (Figures 2A and S2A–S2F; **Table S2**)

Paper: PMC6082139 (part 3 of 4)
